Paper: PMC4551321 (part 3 of 3)
Source: Rummagene, which extracts columns of genes from supplementary tables. Genes are given as human symbols even where the study used another organism, and not in the table's order.

Column: supp_E15-04-0245v1_mc-E15-04-0245-s02.xlsx-for_PCA_inverted-Gene_names
Caption: Supplemental Materials
Genes (1347): STBD1 LEPROT FARSA H2AC4 RPL18 KIF13A GEMIN7 KIAA0930 DNAJC13 NLE1 PPP1CC EIF3L PAICS CLINT1 CLTA CLTCL1 TMEM237 HEXA CACYBP NPR1 RUVBL2 RPS28 ROCK1 STIP1 RPL36A ITGB1 YWHAQ GYG1 HIP1R ATP6V1C1 RPS29 RPL36 RPL6 TSR1 SLC16A1 PSMA1 ITFG1 DDR2 RUFY1 CSNK2B XRCC5 PLP2 BLOC1S5 EIF3K PGK1 RHOA GOLGA7 HLA-C POLD1 VPS26B COPZ1 MTMR9 SLC35B2 VAMP8 NIBAN1 RAB35 SERINC1 PYGB FAM120A FAM3C NUDC MAP3K21 RPL10 SLC3A2 AP3S1 PSMB9 VIPAS39 CSE1L CD63 TXNDC9 RFC4 AMPD2 WDR44 CDK2 RPSA PI4K2A AP4S1 COPS8 TCP1 MAN2A1 ATP9A PCYT1A KLHL13 ARHGEF28 TMED1 EIF2S3 RPS19 PSME2 RHOC TUBA1B STAT1 GFPT1 PSMC4 GAK EIF3H PGAM1 SLC38A1 LIN7C IGF1R FNBP1L AP3S2 HMGB1 DDX6 ATXN10 ATIC TRAPPC10 UGP2 GOLM1 VAC14 LDHA EML4 CDC37 SPHK1 LMBRD2 CD44 EBF2 BLOC1S2 DAG1 DMD OSBP RPLP2 PCBP1 CD151 ABL2 URI1 PDCD6 YIPF6 CDC42BPB SNRPD3 LRRC57 ZNRF2 STOM DENND4C PABPC1 VDAC1 DAP RCC2 ABCF1 NECAP1 ITGB5 GAPVD1 DNAJA2 PLCB3 SPAG5 PSMC1 TOM1 SKIC3 GSPT1 STRAP RBBP4 NHERF2 SEC22B PSMC6 RPS20 CSNK1A1 ATP2A2 RAC1 LANCL1 AFG2B RPL26 MAPK1 CSNK2A2 SLC1A5 ITGA2 AIMP2 PSMB3 COPS4 KARS1 EIF4B ACSL4 LSR PSME4 SNRNP70 NHERF1 RAB23 SLC7A1 SYNCRIP CDC123 FMNL2 PIK3R4 SLC2A1 FKBP1A ATP1B3 MYL12B PA2G4 TARS1 UBE2M KLC4 CPD ARHGAP17 STX16 CSRP1 RPS12 CDC23 JAK1 NUCLEOLIN MSN GNG12 RUSC1 EIF2AK2 STX4 RABAC1 RAB34 RNF13 AXL ANXA6 CDC16 AP3B1 SLC39A1 CAPZA1 RPS8 ATP6V0D1 RAB3GAP2 PCBP2 SFN EIF5B PRPSAP2 ITGA6 TPD52L1 EIF3J UNC45A ITCH NCAPH VTI1B PSMC5 ALDH16A1 TJP2 DNAJA1 TUBB RPL27 RPL18A RPL21 NEDD1 SEMA4B WDR26 OTUD6B HTATIP2 NECTIN2 PPP5C CBS SLC19A1 PHKA2 ZWILCH CTSB PTPRJ ACP2 C17orf75 CAPZB RPL17 UBQLN1 RPS14 LYN SCARB1 ANXA1 NPLOC4 NDFIP2 G6PD SFT2D2 AP1G2 GNAQ CSDE1 RAN TM9SF4 SNX3 WWP2 PEBP1 NAPA DNAJC2 PRKAR1A CD9 ARFGAP1 FAM234B METAP2 GNE SNRPD2 ARF4 CDC27 MOV10 VAMP4 RAP1A KIAA2013 EPB41L2 VAV2 RPS15A TOLLIP STAMBPL1 OSBPL10 DSTN FAM91A1 MYO1B NPC1 EIF3M TM9SF3 SLC20A1 TBC1D5 CALR DYNC1I2 ABCC5 RPLP0 RPL37A ANXA2 ADRM1 UBE2V2 CD55 HSPA6 SNAP29 EIF3G RPS25 PUM1 EIF2B4 POLA1 CCT6A RUFY2 EIF2B2 CHMP4B MAPK3 VDAC2 TSPAN31 AP3M1 RAB12 EFTUD2 RPTOR RAB14 TUBB4B SUMO3 CPNE2 RIOK2 RALB NCKAP1 CTPS1 PFKP PHKG2 SURF4 DDR1 PHKA1 PPP1R3D UBE2N PRDX2 RPS3 GTPBP4 ARL6IP1 POLR2E RPS2 CPNE3 RPL7A RAD23B RPS17 GDAP2 MYL6 SQSTM1 GNAI1 ANTXR1 PCDH17 HSP90B1 RPS24 RPS4X RPL34 USP9X RPL5 AAAS TGFBR1 TNFRSF10B PLCD3 CD70 TMF1 STAT3 SLC29A1 ZDHHC20 PSMD12 RPS27 INF2 TMEM106B PPFIBP1 BORCS6 NDC80 WDR11 SCAMP4 TRAPPC12 SNAP23 ABCE1 STX10 DDX1 EIF4A3 HSPB1 RPL3 STX12 RPL7 RAB10 COPS3 RRM1 DAGLB ARHGAP1 ABI1 TMED9 DNAJC21 DNAAF10 RAB11B AP2B1 SLC39A14 DENR IGF2BP3 PI4K2B SNX30 ANAPC4 TMEM179B RPL22 CRYZ PLA2G4A FLOT1 PSMG2 VPS4A PTGFRN HSP90AB1 TPBG LAMP2 MAP7 SLC29A2 ITGA3 PLOD2 RPL38 EPHA2 FAU WBP2 MTOR GLB1 FER RPL12 CPS1 BIN1 PAPSS2 PSMA7 DENND4A COPA IGF2BP2 AP4M1 CCN1 ERP44 SLC38A7 RAB32 PSMA5 IFITM3 EIF3I RPS5 PELP1 PSMA2 IGSF8 AP1G1 RPL14 TGOLN2 ACAP2 TRAPPC9 PTPN9 ARL8B RPS6KA3 PTP4A2 LNPEP NIBAN2 EZR SPECC1 PSMD8 EIF3D CD47 PTMA AP2S1 SNX9 ATP1B1 EIF2B5 PRPS1 IVNS1ABP TAOK3 SLC4A2 CCDC124 SEC16A YBX1 EEF1A1 RPS10 SERBP1 EGFR PDHA1 LEPROTL1 RPL9 PSMD13 POLR2B SYNGR3 PSMB6 BAG3 RAB8A ARHGEF2 RAB18 OSBPL9 GEMIN5 VPS35 TRAPPC5 OASL RPAP3 PRPS2 USP7 TPD52 PAAF1 KPNB1 SLC12A2 CTSZ IMPDH2 HSPD1 SYNRG HSPA4 FMNL1 GALNT2 TMEM50A GAPDH AGTRAP AHCYL1 DNAJC7 GNAS RPL35 TSG101 GALNT6 GFPT2 SLC44A2 MARVELD1 LMAN1 VPS26A BACE2 SNAPIN PIK3C2B TTYH3 CD81 FNBP1 PSME1 SLC46A1 RFC5 RAP1B NAP1L1 IARS1 SEC23IP SUB1 ANAPC1 MAP7D1 GEMIN8 PSMA4 PSMD5 STX7 TBC1D4 ADGRG2 RAB6A PLPP3 UBE2V1 F8A1 SEC31A OCRL EIF5 PARD3 ACTB KIRREL1 KRAS MYADM KLHL12 YWHAE ERGIC1 SLC43A3 ZC3HAV1 PPP1R3C PRSS56 EHD4 MID1 RAB4B DLG1 AP1S2 TAGLN2 GART RPS16 UCHL5 GOSR1 WARS1 MYL3 IRS2 CROCC CAND1 ZNF706 ANXA11 DARS1 MTREX PPAT PHGDH PRKCD PPP1CA LMNA COPG2 STK10 RPLP1 ANO6 PSMD7 ATP2B4 ICAM1 DNM1L PLD3 DIAPH1 BTF3 SEC24C RPL4 ROR2 STXBP3 LGALS1 ATP11C FTH1 ANXA4 STUB1 ABCF2 RAB7A TCEA1 TUBB6 HFE FBXL18 YWHAH DDX17 SPART AP2A1 PLEKHH3 BZW1 BROX ZNF622 WASHC5 YBX3 ILK TRAPPC13 RAB43 EDF1 RABGEF1 PSMD2 CNP IFRD2 RPL23A TRAPPC3 RPS26 AIMP1 BSG LAMP1 PRKD2 GDI2 PLBD2 STK26 SH3GLB1 ALPP NUP160 DSG2 MARCKS NUMB NSF GOLPH3 PPP2R1A PDIA4 MAP4K4 RAB3GAP1 FIG4 RAB1A YWHAG SEC24A SYNGR2 PDCD10 TOMM34 SH3GL1 CYSTM1 CLIC1 PCDH7 B4GALT5 SCARB2 TNK2 RHOF PSEN2 PSMC3 ITGA5 RPL10A KNTC1 GNB4 CNNM3 LASP1 NEDD4 PRMT5 SLC35F6 LMAN2 NUP188 RPS23 CTSD CSNK2A1 USP15 EEFSEC DCTN1 PDHB RTN4RL2 TTN SORT1 RPL29 ROR1 HK2 EIF3C GTPBP1 TRIM25 ARF5 TNFAIP2 LRP8 AP1M1 AP2M1 ELP2 VPS29 ATP6V1G1 ARRDC1 SYNE1 RAB13 AP1B1 CARS1 HARS1 ANAPC5 LSS DHX15 LTN1 EPRS1 MYH9 NARS1 ATP6V0A2 ATP6V1B2 ZNRD2 RAB4A DUSP12 ATP11A LLGL2 PFKM SPRYD7 EEF2 KPNA2 ARF1 ARFIP1 ATP1A1 SCRIB TSPAN13 SLC2A3 RALA GET4 F11R TEPSIN EIF3A VASN GRN GPRC5A GGA1 DCTN2 RACK1 ANXA5 SBDS ACTR1A TUFM GGA2 NOB1 TPI1 VAMP2 RANBP9 SF3B3 PIP4P1 SHC1 RPL32 TCF25 COPS5 AKAP13 GNA11 ATL3 NME1 ITGAV DCTN4 UGDH RNF149 IPO5 CDK1 LDLR PSMD4 VCL DYNC1LI1 RAB5C EHD1 MDH1 SYPL1 GNL1 EIF2B1 GNB1 MELTF TSR3 PFKL VPS4B UBR4 CMIP IQGAP1 TPP2 PTTG1IP FKBP4 ESYT1 PRMT1 MYH14 PYGL VAMP3 CLTB PSMD3 PARP4 NPC2 ADAM9 SYNJ1 APOL2 KLC1 POR SMC4 PSMB4 SMC2 GNPNAT1 PLD1 SNX1 H2BC18 TUT7 SH3PXD2A L1CAM NUP155 PPM1H CLTC NCOA4 ECPAS PSMB2 KPNA1 SLC38A2 SPRY4 TMEM63B NMT1 FERMT1 PRDX6 EEF1B2 M6PR CLASP1 RAB5B NEMF ACSL3 LRATD2 RAB2A PSMA3 FKBP3 KEAP1 TPRG1L LTV1 PTPN11 GBF1 SNRPF SLC12A4 RPL31 CRIM1 SKIC2 HEATR5B BLOC1S4 GNS RPS18 BUD31 STX6 BYSL WASF2 AFTPH IGSF3 RPS21 RHOB SLC7A5 TPD52L2 RPS13 EDIL3 PPP2R2A DHX9 MIF RAB21 PLSCR1 RPL15 RPL23 CCT2 EIF3B SLK RPL8 IPO9 CUL4A GYS1 B4GALT1 IGF2R CLCN7 VTA1 ANAPC10 YIPF5 TMEM165 BST2 HGS PAPSS1 TRIM27 HINT3 CCT3 VTI1A MYO1C ASS1 CAVIN1 VLDLR KLC2 RPS27A RPA1 RUSC2 TARBP1 SNX5 ACLY PSMB1 PSEN1 P4HB EPS15L1 KIF5B DIP2B COPB1 IPO4 SEC24D TMBIM1 EEF1D LGR4 SEC23B RAB1B SNX17 HOMER3 ROCK2 ALDH3B1 CCT8 SND1 QSOX2 AGFG1 RPN1 ANAPC7 BMPR1A UBQLN4 JUP RPS6 CTSL MCAM RANGAP1 PICALM PRKAR2A MAP4 DHX36 PRMT3 VCP PDCD6IP RPS3A PKN2 AP4E1 SNX4 RPL19 STX8 PKM TAOK1 LRRC8A LRRC40 SLC35A2 TMED10 EPHB4 TRAPPC11 DDX20 HEXB C5orf15 SLC30A1 AGL REPS1 NAP1L4 TTI1 MME RPL13 GNAI3 TKT GEMIN4 PDCD4 EIF5A ITGA1 NHSL3 RRAS2 VPS45 EIF3E PHKB TFRC ATP13A3 RUVBL1 ARCN1 PIK3C2A NPTN AP1S1 AFG2A IMPDH1 DYNC1LI2 BCAM MPP7 YES1 PVR LGALS3BP PSMD6 CALU PATL1 IL6ST OSBPL11 ANKZF1 LRP10 ALDOA PLXNB2 PALM VANGL1 CD109 PKP2 LIFR USP8 C8orf33 CCT7 ADAM15 ST13 SCAMP3 FERMT2 CYFIP1 ATG9A BUB3 ARMC8 CAV1 RPS9 RPS7 FEN1 SWAP70 CCDC6 TRAPPC8 PRKAA1 SLCO4A1 CTSA PSMB5 CTNNA1 CCT4 EIF2S2 TRIP10 FLOT2 EHD2 SDCBP CAD SCYL2 SRGAP2 ATP6V0A1 ABCG2 FSCN1 PPT1 UBE3A RPL28 NEU1 NANS NDFIP1 CAP1 KCMF1 RTN4 LSM14A PSMD14 PTPN23 AP2A2 MRC2 PKP3 PNO1 SNX2 NAA15 AHCY PACC1 SCAMP2 DTNBP1 CRIP2 PRKACA SNRPB RIOK1 DNAAF5 H3C1 RABGAP1 CYRIB TLN1 NAPG EIF2S1 NME1-NME2 CDC50A ELP1 STX17 VPS33B GPR107 EIF4A1 DDX19A PGM1 BAG6 SNX27 MYO5A BLTP3A RBX1 TNPO1 ADAM10 IGF2BP1 EIF6 ARFGEF2 MARCKSL1 PRKD3 LUC7L2 CTTN GAA AAK1 CLN3 ENO1 HSPA1B ZYX RCN1 HSPA5 LARS1 IPO8 EPM2A DPYSL2 EIF1AX MYOF WRNIP1 PSMD11 LAPTM4A ARFIP2 SLC30A7 BLOC1S1 NRAS HLA-A PLS3 OLA1 NMD3 PACSIN2 KIDINS220 SCAMP1 GRIPAP1 ITGA11 TM7SF3 COPG1 ARHGEF10 NAA16 GANAB PRPSAP1 ATP2B1 GNA13 IPO7 ZW10 NAA10 GPI MET YARS1 HSPA8 TELO2 HIP1 NCSTN CAST SEC24B TM9SF2 VCPIP1 TWF1 RHOG CTNND1 SEC13 COPB2 TSPAN3 AARS1 LDLRAP1 MFSD1 PYCR3 ARFGEF1 RDX PRPF31 CD46 AVL9 TRIM47 RPL30 NAGPA HSP90AA1 PSMG1 PRDX1 CHMP2A GNB2 PYM1 RAB5A SRPK1 ATP2C1 PIP4K2A CAP2 MAGOHB DNAJB1 CD320 WLS CLCN3 RPL11 RIOK3 RARS1 PDAP1 PPIA PITHD1 FARSB CPNE8 UPP1 TMEM131L PLIN3 DRG1 USP43 GBA1 LRRC47 HPS6 ITM2B DLAT PPP1CB NCAPD2 TMEM87A PTPRS RAP2B MKLN1 RPL27A PTP4A1 BLOC1S3 PLXNA1 PDIA3 PSAP HDLBP VARS1 STXBP2 RPL35A UPF1 WDR77 TBC1D23 VAMP7 GSK3B MVP LDHB DDX3X FASN CFL1 PSMA6 BAG2 KRT18 DNAJB4 PSMB7 GPS1 SLC1A4 CUL3 H4C1 NOTCH2 BASP1 AP3D1 ILF3 NAMPT YWHAZ MYO1E GNAI2 NCAPG MAPRE1 DNASE2 HSPH1 SERPINH1 PABPC4 TMEM63A XRCC6 SLC27A2 LAMTOR1 DDB1 SEC23A RAB9A CHORDC1 FLNA AP1AR DNPEP CAVIN3 RPS11 RANBP10 EIF2A EIF3F ELP3 MPZL1 PSMC2 PACSIN3 PRRC1 THUMPD1 DNAJC6 NT5E SNX6 DDAH1 NAA50 ATP6V1A SLC11A2 CCDC50 EIF4G2 UBE3C ZC3H15 EIF2D CUX1 RPL24 GLG1 STXBP1 ANKRD27 GEMIN2 FYN CXADR DNM2 EIF4G1 EEF1G USP16 MTHFD1 PPIB BAIAP2L1 ACTG1 VAT1 PSMD1 TXNL1 AGO2 ZSWIM8 SMN1 TFG NBR1 ATL2 B2M YWHAB NAA25 SPNS1 RPL13A RPS15 PPP6R1 EEF1E1 DPP9 BAIAP2 APEX1 OGT FOLR1 MTMR6 IST1 ACTR1B CCT5 ZDHHC5 LARP1 HPD CDC42 ACADVL LYPD3 PARVA AP4B1 TRIM3 PTPRF CUL1 SLC16A3 PODXL DNAJC8 RTCB CPT1A CCNB1 PEG10 NACA CLIP1 USP14

Column: supp_E15-04-0245v1_mc-E15-04-0245-s02.xlsx-gadkin_KSa-gene_names; supp_E15-04-0245v1_mc-E15-04-0245-s02.xlsx-epsinR_KSa-gene_names
Caption: Supplemental Materials
Genes (1338): IGF2BP2 RALA RPS17 AP1G1 RFC5 ARFIP1 F8A1 RPS9 NOTCH2 PSMB6 NAP1L4 RPS14 SLC2A1 YWHAQ STX4 LGALS1 UBE3A SYNJ1 PRPSAP2 PAPSS1 COPZ1 DSG2 RTN4RL2 RPL27 NME1 PRRC1 BAG3 HEXA SYNCRIP TKT RPL34 PRKAA1 MPP7 PTP4A1 SORT1 PLA2G4A EIF3C ARFGAP1 AFG2A PSMD1 RUFY1 NMD3 SLC35B2 DIP2B TMED10 PLXNB2 UBE2M NHERF1 CD320 DDX1 EEF2 EIF1AX CDK1 ZC3HAV1 DDX19A SLC30A1 PSMB2 EIF3L SEC13 ACTR1A GTPBP1 ALPP AHCYL1 ATP13A3 ZYX YBX3 CPNE2 RPS3A PIK3R4 IARS1 CNP MARCKSL1 PSMC6 GNB4 TSR3 TCF25 CCDC6 UBE2V2 CTNND1 VANGL1 PLPP3 ZW10 PSMD5 TNK2 CYSTM1 RUVBL2 RPS5 DDR1 YBX1 ITGA11 YWHAG STOM RAB35 H2AC4 SEC23IP RPL23A ARF1 EEFSEC CCNB1 AGFG1 MAP7D1 NUMB CUL1 SEC24D TRAPPC5 PTP4A2 TTYH3 ESYT1 PTGFRN CD151 VPS33B EML4 HK2 C8orf33 IVNS1ABP GNA11 GNAI2 PGAM1 ILK GNB1 USP7 SCAMP2 TPBG MKLN1 LASP1 LTV1 PRKAR2A RPL31 KPNA1 TRAPPC12 CTPS1 PCYT1A GPS1 CHMP2A VASN RPLP1 ZC3H15 LRP8 BSG STBD1 LRATD2 MYO5A STAT3 RAB3GAP2 TRAPPC9 PKN2 RPL37A PPAT GPR107 PSMD3 WASHC5 EPHB4 LSS GNAS GLG1 CARS1 EIF2B2 PPP1CB RAB7A PPP5C TRIM27 ARFGEF2 UBE2N RPL9 EIF3M DAGLB SLC20A1 SLC7A5 EIF2B1 HSPA6 UCHL5 GBA1 EIF2S2 GEMIN4 SPHK1 PSMD11 SRPK1 XRCC5 ANTXR1 CD109 BLOC1S1 RPL11 CAVIN3 STK26 TARS1 SURF4 COPB1 EIF3I VPS26A WASF2 PTPN11 PNO1 SNAP23 SMC4 DLG1 TMF1 SLC35F6 ADRM1 PSMB3 APOL2 ITGB1 PSMB4 SEC16A MAP4K4 PHKB LSR H3C1 VPS35 ERP44 ROR2 RUFY2 SNX1 ADAM15 SH3GLB1 PLSCR1 RAB21 SEMA4B TUBB PCBP1 ABCG2 RABGAP1 PSMD8 ATP11A SLC30A7 CD70 SFT2D2 NANS CXADR CAPZA1 PCDH17 NUDC WDR26 CHMP4B BAIAP2L1 VAMP2 DLAT TMEM165 PTPRF ARFIP2 DNPEP GNG12 DYNC1I2 MET ANXA5 TUBA1B RPS11 SBDS AHCY LIN7C PEBP1 RPLP0 PSMA3 DDX20 SFN ATP2C1 PLS3 MIF PLCB3 RPL10A PLP2 AAK1 CTSL SCAMP4 PDAP1 GLB1 SKIC2 CTTN TAOK1 COPS5 EIF2S1 MDH1 SLC2A3 PSMA2 RAB10 HIP1R TRAPPC11 COPB2 GGA2 ELP2 SPNS1 TMEM63B TM7SF3 IGF2BP3 AIMP1 ABCE1 RRAS2 CDC42 MAPK1 RAP2B ATP2A2 PPP1R3C GYG1 HSPA5 EDIL3 RPS23 LUC7L2 GNB2 ERGIC1 NCOA4 KCMF1 PDCD6 SLC29A2 ITGA5 RAB5C CPNE3 ANXA4 MTHFD1 PICALM GRN FAM3C WLS GPRC5A AP4M1 PPIB ALDH3B1 HTATIP2 STXBP1 TSPAN31 JAK1 RPL23 TMEM50A STX8 DPP9 STX17 ELP1 AGO2 MYOF PTMA SEC24B PATL1 DNAJC7 SLC16A1 TRAPPC10 TTI1 SLC39A14 ARHGEF28 STXBP2 NEDD1 TNPO1 SNRNP70 UPF1 NCAPH CCT3 EIF3A VTI1A TRIM3 SNRPF TMED1 TMEM63A RPS3 MTMR9 ALDH16A1 MRC2 PSMB5 RPL3 P4HB ACTR1B TBC1D5 RIOK3 TUBB4B SLC39A1 TSPAN3 LEPROTL1 RPL18A ACAP2 RPL36 PPP1CC EEF1B2 FSCN1 DNAJC21 ARL6IP1 PSME1 VAMP8 AP1S2 RTCB NUCLEOLIN PUM1 NUP155 NECTIN2 ACSL3 EIF5A RPL14 MYL3 PSMA1 RACK1 UPP1 NPLOC4 FER PPT1 GOLGA7 SYNE1 CUL3 MYO1C FNBP1 BAG6 SEC22B GGA1 PABPC1 AFG2B VLDLR DENND4A IFRD2 NAA16 RPTOR PIK3C2B EHD2 NT5E VAV2 XRCC6 YWHAE DNAJB1 CALR SWAP70 CFL1 PYGB NARS1 RPL7A RPS29 WDR77 CSNK1A1 IGF1R PRDX6 PVR TM9SF2 TBC1D23 EIF3K EIF3H AP1M1 PALM PI4K2A GSK3B DNAJA2 TNFAIP2 PLD3 NCSTN EIF4A1 GEMIN7 HSP90B1 ARF4 USP15 DCTN1 IGSF3 SLC38A2 ATP1A1 RNF149 ARRDC1 TMEM179B RPN1 ANO6 FARSA RAB14 MYL12B UBE3C MYH14 EIF3G RNF13 SEC24C SNX30 ENO1 UBQLN1 SCAMP1 CD46 RTN4 MYO1B PCBP2 KIDINS220 VCL KLC2 ATL2 TTN FAM91A1 TXNDC9 DHX9 SLC29A1 PRDX1 CCT4 CD9 BYSL HSP90AA1 ACSL4 TPD52L2 FLOT2 PARVA CAD LSM14A RAC1 ATXN10 ATP6V1A HSPH1 DCTN4 RAN SH3PXD2A CTSZ DSTN RANBP9 PLOD2 RAP1B RAB12 CAP2 MARCKS LYN NIBAN2 ANKRD27 IST1 RFC4 FKBP4 RBBP4 PFKP PRSS56 EIF4G2 CDC16 EIF3E LGR4 LAPTM4A CAND1 ARHGEF2 GAK MAP3K21 PDIA3 HSP90AB1 ATP6V1G1 EIF5 ANXA1 GBF1 NAA25 STX10 GRIPAP1 WARS1 ATG9A SNX6 RHOC TCEA1 TUBB6 PHKA1 PELP1 ANXA6 FKBP3 FBXL18 PRKACA PRDX2 DTNBP1 FERMT2 DENR RPL15 IPO8 RAB6A ATP6V0A2 AP1B1 PDHB RPS8 LGALS3BP BUB3 PSEN1 BST2 HOMER3 GET4 FARSB BORCS6 UBR4 INF2 LAMP1 EZR ANAPC10 SNX3 TFRC ARF5 PDCD4 STAMBPL1 RHOG B4GALT1 DNAJA1 CLTA PSMC4 IPO4 KLC1 NECAP1 TRIM47 GFPT1 SERINC1 PFKM YWHAZ PFKL AP3B1 VPS26B SLC11A2 ILF3 RPL8 PPP2R1A AKAP13 GEMIN5 ATIC AP4B1 SEC24A BROX SLC35A2 GTPBP4 ATP2B1 AXL PSMD2 GOSR1 RPS6KA3 ATP11C SUB1 RPS25 CTSA AP2A2 RPL17 EDF1 YWHAB EEF1A1 TRAPPC8 KPNB1 LMNA CCN1 CDC23 RPL19 SMN1 UBE2V1 RPL12 SNAP29 BLOC1S5 ABL2 KIRREL1 LDLRAP1 NAA15 PTTG1IP MSN RAP1A SLC4A2 IL6ST SMC2 PSMB7 RPS27 CD55 RAB8A HGS LYPD3 EIF3D RPS18 GNAI3 ABCC5 TRAPPC3 MYH9 ABCF2 LDHA PSMG1 BACE2 RPA1 EIF4B TEPSIN ZNRD2 BLOC1S3 ZNF622 ATP6V1C1 RPS28 RAB4A COPG1 BLTP3A SLK DDAH1 RPS16 PABPC4 MAP7 SLC16A3 CTSB MME ACTB FMNL1 ARHGAP1 HFE PPP6R1 NAPA DNAJC6 PRPS1 POLR2B EIF3F SHC1 NSF ATP1B1 HPS6 CSNK2B CLTC RPL38 PI4K2B ATP6V0A1 DYNC1LI2 PRKAR1A TM9SF3 COPS3 CAV1 LDHB PTPRJ UGP2 RPL36A RPS4X RANGAP1 TAGLN2 MYL6 GALNT2 SNX5 RAB2A YIPF6 GNA13 GANAB COPA MPZL1 AAAS MYO1E CCT7 NPC2 LARP1 KIAA2013 PPM1H RHOA DNAJC8 PIP4P1 PACSIN2 DDX3X BIN1 EFTUD2 ANAPC7 FAU RPL6 MTREX USP14 AP2B1 PARD3 ROCK1 PITHD1 PSMC3 PYGL AP3S1 RPL24 ATP6V1B2 MTMR6 VTA1 PLIN3 WBP2 RPS10 STUB1 PIP4K2A LANCL1 PSMC5 NAA10 MAPRE1 GOLPH3 PRPS2 NHSL3 PSMG2 LRP10 PGK1 RPS13 NPTN PHKG2 STIP1 SLC12A4 GNE ARHGEF10 EEF1G BMPR1A DNM1L CAPZB GOLM1 DMD AP3D1 RAB1B IGSF8 PAPSS2 SEC31A RHOB CUX1 RPL35 HINT3 YWHAH SLC38A7 FEN1 SNX9 SQSTM1 CSE1L RPAP3 CLIC1 PYCR3 LRRC47 TUFM CMIP RPS2 ROR1 PRKD2 SNAPIN PSMD6 RPS7 CBS RARS1 DAG1 TRAPPC13 KARS1 BUD31 DYNC1LI1 NDFIP2 CDK2 RPS19 CLTCL1 CSNK2A2 SLC43A3 NLE1 EPB41L2 PHKA2 METAP2 PLBD2 CDC50A RPS26 ROCK2 MFSD1 PGM1 SNX27 ITFG1 SEC23B TGFBR1 BZW1 SERBP1 TJP2 GNL1 CALU CRYZ USP8 DRG1 REPS1 VPS4B OSBP HSPA8 GNS GPI CSDE1 DDB1 DIAPH1 NBR1 GYS1 NEMF RPL35A CLCN7 CD47 STRAP HLA-C CCDC50 RPL22 FOLR1 AFTPH OSBPL10 FAM120A CAVIN1 TOLLIP H2BC18 TBC1D4 RPSA LMAN2 WWP2 PEG10 CPNE8 GART SRGAP2 EPHA2 RABAC1 TRIM25 SYNGR3 CDC42BPB PPP1R3D TOMM34 GNPNAT1 ECPAS LAMTOR1 AP1G2 RAB5B NUP188 KIF13A ANXA2 G6PD FTH1 EIF2D LIFR BLOC1S4 RAB3GAP1 SDCBP KRAS RPL4 TMEM106B NEU1 MVP PDCD10 USP16 CD81 SND1 EIF2AK2 SKIC3 ITCH ST13 EPS15L1 FIG4 ITGB5 PAICS PRKCD SLC44A2 HPD RPL29 HMGB1 KLHL13 PKP2 NDC80 CNNM3 CRIP2 RAB11B GAPVD1 RPS20 CTSD TMEM237 PDCD6IP NOB1 PSMD13 ITGAV RUSC2 UNC45A PSMB9 PDHA1 PA2G4 RAB9A PSME4 EIF2S3 SLC1A5 BASP1 GNAQ TM9SF4 ARCN1 OLA1 VIPAS39 WDR44 ACTG1 B4GALT5 FLNA IGF2BP1 POLR2E RPL5 AP1S1 GEMIN8 RPL26 ZNF706 NME1-NME2 TSR1 PPFIBP1 PSMC1 AP2A1 PDIA4 DARS1 SLC7A1 ZDHHC20 CAP1 SLC38A1 PLCD3 PRMT5 ICAM1 TAOK3 ACLY ZDHHC5 CACYBP SPART EEF1D AP4S1 IPO7 IMPDH2 H4C1 HIP1 GAA EHD4 CYFIP1 AP2M1 SPRY4 PPP2R2A PKP3 EPRS1 ARHGAP17 VAMP4 SYPL1 MID1 RAB34 BTF3 IPO9 NAMPT ADAM10 TSG101 DUSP12 B2M RPL30 NRAS RPL13A MYADM C17orf75 SLC46A1 EHD1 GNAI1 AP3S2 COPS8 F11R PRKD3 BLOC1S2 GAPDH PSMA4 OASL RAB5A FKBP1A HSPB1 PPP1CA ACP2 PTPN23 CTNNA1 AP2S1 PLD1 DCTN2 PTPN9 LNPEP CPS1 STX7 RPL28 FASN NPR1 RIOK1 SERPINH1 IMPDH1 ATL3 QSOX2 HSPA4 PACSIN3 L1CAM PSMA5 DDR2 KIAA0930 MCAM PSMA6 IFITM3 EEF1E1 NAGPA SNRPD2 ANAPC5 CD63 TPI1 RPL7 JUP VPS4A NACA PHGDH NEDD4 ITGA1 ADAM9 RABGEF1 EIF5B RCC2 TPD52L1 DENND4C SYNGR2 EIF3J RPS6 EIF3B RPL32 MAN2A1 WRNIP1 EIF2A LRRC8A DNM2 YARS1 PSMD14 HSPD1 VCP THUMPD1 NCAPG TFG CCT2 RAB23 STX16 NAP1L1 TXNL1 SUMO3 LRRC57 SNX17 SCRIB CLIP1 STK10 CPT1A RAB18 NCKAP1 TRIP10 PCDH7 ATP2B4 PLXNA1 CUL4A VAC14 KLHL12 UGDH RPL10 VCPIP1 FERMT1 OGT POLA1 EIF2B5 ZSWIM8 NUP160 VPS29 LTN1 KPNA2 UBQLN4 KEAP1 HDLBP STAT1 AP3M1 RPL27A ARL8B SLC27A2 NAPG LARS1 PSMD4 CDC123 DNASE2 WDR11 RAB4B RANBP10 SEC23A AP4E1 NDFIP1 TARBP1 RRM1 ANAPC1 TMEM131L SNRPD3 TSPAN13 MELTF LRRC40 BAIAP2 EIF4A3 RUSC1 VDAC1 PLEKHH3 RPLP2 MAPK3 CCT5 APEX1 RAB13 URI1 ABI1 AIMP2 VARS1 PSAP TMEM87A ATP1B3 VTI1B CLTB SCAMP3 TMED9 LMBRD2 NIBAN1 RAB43 MAGOHB CAST PACC1 STX12 ATP6V0D1 PTPRS DNAJC13 SF3B3 YIPF5 PSMD12 DNAJC2 PYM1 TCP1 PRPSAP1 CLCN3 POR LAMP2 LLGL2 BAG2 TOM1 AGTRAP DNAAF10 ABCF1 ZWILCH EGFR STXBP3 KIF5B ITGA3 OSBPL11 ITM2B HSPA1B MAP4 TUT7 PARP4 USP9X CRIM1 IRS2 SPAG5 HLA-A KRT18 EIF4G1 DAP PSEN2 SCARB2 IQGAP1 FLOT1 RPS15 CSNK2A1 TNFRSF10B RUVBL1 DPYSL2 VAMP7 ALDOA GALNT6 EBF2 CCT6A CSRP1 NAA50 TPRG1L NCAPD2 HARS1 PRMT3 GSPT1 RBX1 AGL PODXL ACADVL SNRPB C5orf15 FYN KNTC1 RAD23B ELP3 AVL9 RPS15A HEXB RIOK2 MTOR TMBIM1 FMNL2 DHX15 RPS24 ATP9A VAMP3 VDAC2 ITGA2 ZNRF2 PSME2 SNX4 SLCO4A1 CDC27 EPM2A STX6 RCN1 VAT1 SLC3A2 PSMB1 OSBPL9 RAB32 ARFGEF1 LEPROT TLN1 SLC1A4 RPL13 GFPT2 NPC1 SPECC1 NMT1 LDLR CYRIB GDAP2 ANAPC4 DNAAF5 BCAM OTUD6B TELO2 MOV10 SNX2 PSMC2 RPL18 OCRL EIF2B4 VPS45 CPD CD44 PRPF31 DDX17 SLC19A1 CCDC124 RPL21 RALB SLC12A2 RAB1A CHORDC1 DHX36 ANKZF1 SCARB1 PAAF1 DNAJB4 CCT8 CDC37 RHOF RDX ITGA6 IPO5 ADGRG2 TWF1 TPD52 USP43 PRMT1 AMPD2 PSMD7 AARS1 PIK3C2A MARVELD1 POLD1 CLN3 LMAN1 ASS1 PKM CLASP1 PSMA7 YES1 RPS21 ARMC8 COPG2 COPS4 GEMIN2 TPP2 KLC4 CROCC FAM234B EIF6 FNBP1L GDI2 RPS12 PPIA RPS27A NHERF2 DDX6 ANXA11 SH3GL1

Column: supp_E15-04-0245v1_mc-E15-04-0245-s02.xlsx-for_plots-Unnamed_7
Caption: Supplemental Materials
Genes (6): AP1S1 AP1S2 AP1G2 AP1B1 AP1M1 AP1G1

Column: supp_E15-04-0245v1_mc-E15-04-0245-s02.xlsx-for_prism-Gene_names_1
Caption: Supplemental Materials
Genes (31): LRATD2 GGA2 CTSD SORT1 NEU1 IGF2R AP1B1 AP1G1 SPRYD7 HEXA GRN CTSL AP1M1 CTSB DNASE2 PLBD2 AP1S1 CTSA AP1G2 SCYL2 CTSZ PSAP FKBP1A HEXB AP1S2 AP1AR GLB1 PLOD2 CLINT1 GNS M6PR
